Paper: PMC12749662
Source: Rummagene, which extracts columns of genes from supplementary tables. Genes are given as human symbols even where the study used another organism, and not in the table's order.

Column: 42003_2025_9232_MOESM4_ESM.xlsx-Fig_2-Unnamed_3
Genes (2273): A1BG, A2M, AADAC, ABCA3, ABCA7, ABCB4, ABCB5, ABCC11, ABCC2, ABCD2, ABCG2, ABCG5, ABCG8, ABRA, ACAN, ACAP1, ACE, ACER2, ACKR2, ACOT12, ACOXL, ACRBP, ACSM2A, ACSM2B, ACSM3, ACSM5, ACSM6, ACTA1, ACTC1, ACTG2, ACTL8, ACTL9, ACTN2, ACVR2B, ADAM12, ADAM28, ADAM7, ADAM8, ADAMDEC1, ADAMTS16, ADAMTS18, ADAMTS6, ADGB, ADGRE1, ADGRE2, ADGRE3, ADGRF1, ADGRF4, ADGRG3, ADGRG6, ADGRL4, ADH1A, ADH4, ADH6, ADH7, ADIPOQ, ADPRHL1, ADRA2C, ADRB2, ADRB3, AFM, AGAP2, AGBL1, AGER, AGMAT, AGR2, AGRP, AGT, AGTRAP, AGXT, AHR, AHSG, AHSP, AIF1L, AIFM3, AIM2, AK5, AKR1B10, AKR1B15, AKR1C4, AKR1D1, ALB, ALDH3A1, ALDH3B2, ALDH4A1, ALDH8A1, ALOX5, ALOX5AP, ALPI, ALPK2, ALPL, ALPP, ALX1, ALX4, AMBP, AMDHD1, AMER3, AMHR2, AMY1A, AMY1B, AMY1C, AMY2A, AMY2B, ANG, ANGPTL3, ANGPTL5, ANGPTL8, ANK3, ANKRD1, ANKRD2, ANKRD30A, ANKRD30B, ANKRD30BL, ANKRD33, ANKRD34B, ANKRD55, ANKRD62, ANKRD66, ANKUB1, ANO4, ANO7, ANTXRL, ANXA10, AOAH, AOC1, APBB1IP, APCS, APOA1, APOA2, APOA4, APOA5, APOB, APOBEC1, APOBEC2, APOBEC3A, APOBEC4, APOBR, APOC1, APOC2, APOC3, APOC4, APOF, APOH, APOM, AQP10, AQP12A, AQP12B, AQP2, AQP4, AQP6, AQP8, AQP9, ARG1, ARHGAP15, ARHGAP25, ARHGAP30, ARHGAP40, ARHGAP42, ARHGAP45, ARHGAP9, ARHGDIB, ARID3A, ARL11, ARL14, ARMC3, ARMS2, ARPP21, ARRB2, ARRDC5, ARSI, ART1, ART3, ART5, ASAH2, ASB10, ASB15, ASB18, ASB5, ASGR1, ASGR2, ASIP, ASPDH, ASPN, ASPNAT, ASTN1, ASZ1, ATCAY, ATF5, ATG9B, ATOH1, ATP10B, ATP13A4, ATP13A5, ATP1A3, ATP2A2, ATP4A, ATP4B, ATP6V0A4, ATP6V0D2, ATP6V1B1, ATP6V1C2, ATP6V1G3, AUNIP, AZIN1, AZU1, B3GAT1, B3GNT6, B4GALNT2, B4GALNT4, BAAT, BANF2, BARHL2, BARX1, BBOX1, BCL2A1, BCL6B, BEST2, BEST4, BHLHA15, BHMT, BICDL1, BIN2, BLID, BMP10, BMP5, BMP8A, BNC2, BNIPL, BOD1L2, BOLL, BPGM, BPI, BPIFA1, BPIFA2, BPIFA3, BPIFB1, BPIFB4, BRSK2, BSND, BST1, BST2, BTG4, BTN1A1, BTNL2, BTNL3, BTNL9, C10orf105, C10orf71, C10orf90, C11orf16, C11orf21, C11orf86, C11orf97, C12orf75, C14orf180, C16orf54, C16orf82, C18orf63, C19orf38, C19orf84, C1GALT1, C1QL4, C1QTNF4, C1QTNF8, C1orf105, C1orf141, C1orf162, C1orf87, C2, C22orf15, C22orf42, C2orf80, C4BPA, C4BPB, C5, C5AR1, C5AR2, C5orf46, C5orf52, C6, C6orf118, C6orf15, C7orf57, C8A, C8B, C8G, C8orf34, C9, CA1, CA10, CA3, CA6, CA7, CA9, CABP5, CACNA1E, CACNA2D2, CACNG6, CALB1, CALML3, CALML5, CAMK1G, CAMK2B, CAMK2N2, CAMP, CAPN11, CAPN9, CAPSL, CARD11, CARTPT, CASP5, CASP9, CASQ2, CASR, CASS4, CATSPERD, CAV3, CBLN2, CCDC17, CCDC187, CCDC27, CCDC33, CCDC42, CCDC60, CCDC70, CCDC78, CCDC88B, CCER1, CCK, CCKAR, CCKBR, CCL1, CCL16, CCL17, CCL18, CCL25, CCL26, CCL3, CCL4L2, CCL5, CCNE1, CCR2, CCR3, CCR7, CCSAP, CD164L2, CD177, CD22, CD244, CD247, CD274, CD300A, CD300C, CD300E, CD300LB, CD300LD, CD300LF, CD300LG, CD37, CD3E, CD48, CD5, CD53, CD6, CD7, CD80, CD8A, CD8B, CD96, CDA, CDC20B, CDH13, CDH16, CDH17, CDH23, CDH3, CDH4, CDH8, CDH9, CDHR1, CDHR4, CDKN2D, CDX1, CDX2, CDYL2, CEACAM21, CEACAM3, CEACAM4, CEACAM5, CEACAM6, CEACAM7, CEACAM8, CEBPE, CEL, CELA2A, CELA2B, CELA3A, CELA3B, CELF5, CEP295NL, CES1, CES3, CETN1, CFAP100, CFAP107, CFAP141, CFAP144, CFAP157, CFAP161, CFAP206, CFAP276, CFAP52, CFAP65, CFAP73, CFAP74, CFAP77, CFAP95, CFAP99, CFB, CFC1, CFHR1, CFHR2, CFHR3, CFHR4, CFHR5, CFTR, CGA, CGB3, CGB5, CGB8, CHGA, CHI3L2, CHIA, CHP2, CHRDL2, CHRNA3, CHRNA4, CHRNB3, CHRNE, CHST13, CHST4, CHST5, CHST8, CHSY3, CIDEA, CIDEC, CIMIP1, CIROZ, CKM, CKMT2, CLC, CLCA1, CLCA4, CLCNKA, CLCNKB, CLDN10, CLDN11, CLDN18, CLDN19, CLEC12A, CLEC12B, CLEC17A, CLEC18B, CLEC18C, CLEC3A, CLEC4C, CLEC4D, CLEC4E, CLEC4G, CLEC7A, CLGN, CLIC6, CLMB, CLNK, CLPS, CLPSL1, CLPSL2, CLRN3, CLSTN2, CLU, CMKLR2, CMTM2, CMYA5, CNGA3, CNGB3, CNR2, CNTN4, CNTN6, COBLL1, COL11A1, COL19A1, COL2A1, COL6A5, COL6A6, COL8A1, COL9A1, CORIN, CORO1A, COTL1, COX6A2, COXFA4L3, CP, CPA1, CPA2, CPA6, CPB1, CPB2, CPE, CPLX3, CPN1, CPN2, CPNE4, CPNE5, CPPED1, CPS1, CPXM1, CPXM2, CR1, CRABP2, CRB2, CREB3L3, CRH, CRHR1, CRIPTO, CRISP3, CRISPLD1, CROCC2, CRP, CRTAM, CRYAA, CRYBA2, CRYGD, CRYM, CSF2, CSF3, CSF3R, CSH1, CSH2, CSHL1, CSK, CSN1S1, CSN2, CSN3, CSNK1A1L, CSRP3, CST1, CST11, CST2, CST5, CST6, CST7, CST9, CST9L, CTRB1, CTRB2, CTRC, CTRL, CTSE, CTSS, CTSW, CTXN3, CUBN, CUZD1, CX3CR1, CXCL17, CXCL5, CXCL8, CXCR1, CXCR2, CXCR4, CXCR5, CYLC2, CYP11A1, CYP11B2, CYP19A1, CYP1A2, CYP21A2, CYP24A1, CYP27B1, CYP2A6, CYP2A7, CYP2B6, CYP2C18, CYP2C19, CYP2C8, CYP2C9, CYP2D6, CYP2E1, CYP2F1, CYP2S1, CYP2W1, CYP3A4, CYP4A11, CYP4A22, CYP4F2, CYP4F3, CYP4F8, CYP4Z1, CYP8B1, CYTH4, CYTIP, CYTL1, DACT2, DAND5, DAO, DAPK1, DAW1, DBH, DCD, DCDC2, DCDC2C, DCSTAMP, DDN, DECR2, DEF6, DEFA3, DEFA4, DEFA5, DEFA6, DEFB1, DEFB125, DEFB127, DEFB132, DEFB134, DEFB4A, DEFB4B, DENND1C, DENND5B, DEPDC1B, DHDH, DHODH, DHRS11, DHRS13, DHRS7C, DIO1, DIRAS1, DIRAS3, DLEC1, DLL3, DLX3, DLX4, DMBT1, DMBX1, DMGDH, DMP1, DMRT2, DMRT3, DMRTC2, DNAAF1, DNAH10, DNAH12, DNAH3, DNAI1, DNAI2, DNAJB13, DNAJC5B, DNTT, DOCK2, DOK2, DOK3, DOK7, DPEP2, DPEP3, DPPA3, DPYS, DQX1, DRC1, DRC7, DRC9, DSC1, DSG3, DTHD1, DUOX1, DUOX2, DUOXA1, DUOXA2, DYDC1, DYDC2, DYSF, DYTN, EBI3, ECEL1, EDDM3B, EEF1A2, EFCAB10, EFNA2, EGFR, EHHADH, ELANE, ELF5, ELN, EML5, EMX1, EMX2, EN1, EN2, ENDOU, ENKUR, ENO3, ENPP6, EOMES, EPB42, EPCIP, EPHA10, EPHA7, EPHA8, EPO, EPS8L3, EPX, EPYC, ERICH3, ERO1B, ERP27, ERV3-1, ERVFRD-1, ERVH48-1, ERVMER34-1, ERVV-1, ERVV-2, ERVW-1, ESRRB, ESRRG, ETNPPL, ETV3L, EVI2B, EXPH5, EXT1, F11, F12, F13B, F2, F2RL3, F7, FABP2, FABP3, FABP4, FABP6, FABP7, FABP9, FAM13A, FAM151A, FAM171A2, FAM171B, FAM177B, FAM180A, FAM181A, FAM209A, FAM24A, FAM25A, FAM3D, FBLIM1, FBN2, FBP2, FBXO40, FBXW12, FCAMR, FCAR, FCER1G, FCGBP, FCGR2A, FCGR2B, FCGR3B, FCHO1, FCMR, FCN1, FCN2, FCN3, FCRL3, FCRL4, FCRL6, FCRLA, FDCSP, FDX1, FDXR, FER1L6, FERMT3, FETUB, FFAR1, FFAR2, FFAR3, FGA, FGB, FGD3, FGF12, FGF14, FGF21, FGFBP1, FGG, FGL1, FGL2, FGR, FHAD1, FHDC1, FHL2, FIBCD1, FITM1, FITM2, FKBP8, FLOT2, FLT1, FMNL1, FMO3, FNDC3A, FOLR3, FOXC1, FOXC2, FOXG1, FOXI1, FOXI2, FOXJ1, FOXL1, FOXL2, FOXL2NB, FOXR1, FOXS1, FPR1, FPR2, FRAT1, FRAT2, FRRS1L, FRZB, FSD2, FSHR, FTCD, FTMT, FUT3, FUT7, FUT9, FXYD2, FXYD4, G6PC1, G6PC2, GABRA5, GABRA6, GABRG1, GABRP, GABRR1, GAD1, GAD2, GAL3ST2, GALNT14, GALNTL5, GALR2, GAPT, GARIN3, GAS2L2, GAS6, GAST, GBP5, GBP7, GC, GCA, GCG, GCGR, GCKR, GCM1, GCNT3, GCNT4, GDF15, GDF7, GDPD1, GFI1B, GFRA4, GFRAL, GGTLC1, GH2, GHRH, GHRL, GIP, GJB6, GJC3, GJD2, GKN1, GKN2, GLP2R, GLRA3, GLT1D1, GLT6D1, GLTPD2, GLYATL1, GLYATL2, GLYCTK, GM2A, GMFG, GMIP, GNG13, GNG3, GNG4, GNGT1, GNLY, GNMT, GOLGA6L2, GOLT1A, GP2, GP9, GPA33, GPAM, GPD1, GPHA2, GPIHBP1, GPR132, GPR139, GPR141, GPR148, GPR155, GPR15LG, GPR176, GPR18, GPR22, GPR65, GPR78, GPR84, GPR87, GPRC5D, GPRC6A, GPRIN3, GPSM3, GPX6, GRAP2, GREB1, GRHL1, GRIA2, GRIN2C, GRIP1, GRM5, GRP, GRXCR2, GSC, GSG1, GSTA3, GSTM5, GTSF1, GUCA1C, GUCA2A, GUCA2B, GUCY1A2, GUCY2C, GULP1, GYPA, GYPB, GYS2, GZMA, GZMB, GZMH, GZMK, GZMM, HABP2, HAL, HAMP, HAND1, HAO1, HAO2, HBA1, HBA2, HBB, HBD, HBE1, HBG1, HBG2, HBM, HBQ1, HCAR1, HCAR2, HCAR3, HCK, HCLS1, HCN1, HCN2, HCN4, HCST, HEATR9, HECW1, HEMGN, HEPACAM, HEPACAM2, HES2, HFM1, HGD, HGF, HGFAC, HHATL, HHLA2, HK3, HMCN1, HMGB4, HMGCS2, HMX2, HOXA11, HOXB13, HOXB9, HOXC10, HOXC13, HOXD13, HP, HPD, HPR, HPX, HRC, HRG, HRH2, HS3ST1, HS3ST4, HSD11B1, HSD17B1, HSD17B13, HSD17B6, HSD3B1, HSPB3, HTR1A, HTR1B, HTR1E, HTR3C, HTR3E, HTRA4, HYAL4, IAPP, ICAM1, ICAM3, ICAM5, IDO1, IDO2, IFIT1B, IFITM2, IFITM5, IFNA14, IFNG, IFNL1, IFNL2, IGDCC4, IGF2BP3, IGFALS, IGFBP1, IGFBPL1, IGSF5, IGSF6, IHH, IKZF1, IL12RB1, IL17B, IL18RAP, IL19, IL1A, IL1R2, IL22RA1, IL23R, IL24, IL2RB, IL31RA, IL36RN, IL7R, INA, INHA, INHBA, INHBB, INHBC, INHBE, INPP5D, INSL3, INSL4, INSL5, INSM2, INSRR, IRX4, IRX6, ISL1, ISM2, ISX, ITGA10, ITGA11, ITGA2B, ITGA8, ITGAL, ITGAM, ITGAX, ITGB2, ITGB5, ITGB7, ITGBL1, ITIH1, ITIH2, ITIH3, ITIH4, ITLN2, JAK3, JAML, JPH4, KCNA10, KCNA5, KCNA7, KCNC2, KCND2, KCNE2, KCNH7, KCNIP2, KCNJ1, KCNJ10, KCNJ16, KCNJ3, KCNJ4, KCNK15, KCNK16, KCNK17, KCNK18, KCNQ5, KCNT1, KCNU1, KCNV1, KCP, KDM8, KHDRBS2, KHK, KIAA2012, KIF21B, KIF2A, KIF2B, KIR2DL1, KIR2DL3, KIR2DL4, KIR3DL1, KIR3DL2, KIRREL2, KISS1, KLF1, KLHDC8A, KLHL31, KLHL38, KLHL40, KLHL41, KLK1, KLK15, KLK2, KLK4, KLK5, KLK6, KLK8, KLKB1, KLRB1, KLRD1, KLRF1, KLRK1, KNDC1, KNG1, KRT12, KRT14, KRT15, KRT16, KRT17, KRT20, KRT23, KRT24, KRT25, KRT5, KRT6B, KRT72, KRT73, KRT77, KRT81, KRT83, KRTAP13-2, KRTAP13-4, KRTAP19-7, KRTAP2-3, KRTAP26-1, KRTAP4-1, KRTAP5-3, KRTAP5-8, KRTAP9-1, L1TD1, LACRT, LACTBL1, LAIR2, LALBA, LAMC3, LAMP3, LAMP5, LAPTM5, LAT2, LBP, LBX1, LCE3A, LCE3D, LCK, LCN1, LCP1, LCP2, LCT, LDB3, LDLRAD1, LEAP2, LECT2, LEFTY1, LEFTY2, LELP1, LEP, LGALS12, LGALS13, LGALS14, LGALS16, LGALS4, LGI3, LGR5, LGR6, LHB, LHCGR, LHFPL5, LHX1, LHX5, LHX8, LHX9, LILRA1, LILRA2, LILRA4, LILRA5, LILRA6, LILRB1, LILRB2, LILRB3, LIM2, LIMD2, LIN28B, LINGO3, LIPC, LIPE, LIPF, LIPN, LMAN1L, LMNTD1, LMOD2, LMOD3, LNPEP, LOC102724197, LPAR2, LRFN1, LRG1, LRIT2, LRRC10, LRRC14B, LRRC17, LRRC18, LRRC19, LRRC25, LRRC31, LRRC39, LRRC46, LRRC53, LRRC71, LRRC74B, LRRN4, LRRTM3, LSM12, LSP1, LST1, LTA, LTB, LTBP1, LTBP2, LVRN, LY6G6C, LY6L, LYL1, LYN, LYPD5, LYPD8, LYZ, MAB21L2, MAG, MAK, MAN1A2, MAN1C1, MAN2A1, MAP3K19, MAP4K1, MARCKSL1, MASP2, MAT1A, MATK, MB, MBD3L1, MBL2, MBOAT7, MCC, MCCD1, MCEMP1, MCHR2, MDK, MED12L, MEFV, MEGF11, MEP1A, MEP1B, MEX3A, MFGE8, MFSD2A, MFSD2B, MGAM, MGARP, MGAT4D, MGP, MIF, MINDY4B, MIOX, MISP, MLIP, MLN, MLXIPL, MMP1, MMP11, MMP13, MMP20, MMP21, MMP25, MMP26, MMP3, MMP8, MMP9, MNDA, MNX1, MOG, MOGAT2, MORN3, MPIG6B, MPO, MRAP, MRAP2, MRGPRX3, MROH9, MS4A10, MS4A12, MS4A15, MS4A3, MS4A5, MSLN, MSRB1, MST1, MSX2, MTMR4, MTTP, MUC12, MUC13, MUC15, MUC17, MUC4, MUC5AC, MUC6, MUCL1, MX2, MXD1, MYBPC1, MYBPC3, MYBPHL, MYD88, MYF5, MYH10, MYH13, MYH6, MYH7, MYH7B, MYH8, MYL11, MYL2, MYL3, MYL4, MYL7, MYLK2, MYLK3, MYO18B, MYO1A, MYO1D, MYO1F, MYO1G, MYO3B, MYOM1, MYOM2, MYOM3, MYOZ2, MYPN, NAA11, NAGS, NAIP, NANOS2, NAPSA, NAT2, NAT8, NCF1, NCF2, NCF4, NCR1, NCR2, NCR3, NDST4, NEBL, NECTIN3, NECTIN4, NEFH, NEK5, NEU4, NEUROD1, NEUROG2, NEUROG3, NFAM1, NFE2, NFE2L3, NGB, NIPAL1, NKAIN4, NKD2, NKG7, NKPD1, NKX1-2, NKX2-1, NKX2-2, NKX2-3, NKX2-5, NKX2-6, NKX2-8, NKX3-2, NKX6-2, NKX6-3, NLRC4, NLRP10, NLRP12, NLRP13, NLRP3, NLRP4, NLRP5, NLRP6, NLRP8, NME8, NMRK2, NOBOX, NOD2, NOTUM, NOVA2, NOX4, NPC1L1, NPFFR2, NPHS1, NPHS2, NPPA, NPPB, NPTX1, NPY2R, NR1I2, NR1I3, NR2E1, NR4A2, NR5A1, NRAP, NRCAM, NRG4, NT5C1A, NTF3, NTMT2, NTNG2, NTSR1, NTSR2, NWD2, NXNL1, NXPE1, NXPE2, NXPE4, NXPH2, NXPH3, NYAP1, OBP2B, OBSL1, OCA2, OCSTAMP, ODAD1, OGDHL, OGN, OIT3, OLFM3, OLFM4, OLIG1, OLIG2, OMG, ONECUT3, OOSP2, OPRK1, OPRL1, OPRPN, OR10G4, OR10G6, OR10G7, OR10H1, OR10P1, OR10S1, OR13C2, OR2J3, OR2T10, OR2T35, OR2T6, OR2W3, OR51A7, OR51B6, OR51E2, OR51G2, OR51I2, OR51M1, OR51Q1, OR51S1, OR51V1, OR52B2, OR52E2, OR52J3, OR52M1, OR52W1, OR6B2, OR6B3, OR6K3, OR6M1, OR6T1, OR7C1, OR8B8, OR8D1, OR8S1, OR9I1, ORM1, ORM2, OSBP2, OSCAR, OSM, OSR2, OTOP2, OTP, OTUB2, OVOL1, OXTR, P2RY13, PADI2, PADI4, PADI6, PAH, PAPPA, PAPPA2, PARVG, PATE1, PATL2, PAX2, PAX3, PAX4, PAX6, PAX8, PC, PCDH10, PCDH15, PCDH17, PCDH7, PDCL2, PDE10A, PDE6H, PDHA2, PDIA2, PDILT, PDX1, PDZK1, PDZK1IP1, PEG10, PEG3, PERM1, PF4, PF4V1, PFKFB4, PFN3, PGA3, PGA4, PGA5, PGC, PGD, PGF, PGK2, PGLYRP1, PGLYRP2, PHACTR2, PHF21B, PHGR1, PHOSPHO1, PHOX2A, PHOX2B, PHYHIPL, PI3, PIANP, PIGR, PIK3CD, PIK3R5, PILRA, PIP, PIPOX, PIRT, PITX1, PKHD1, PKIB, PKLR, PKP1, PLA1A, PLA2G12B, PLA2G1B, PLA2G2C, PLA2G4E, PLAUR, PLB1, PLBD1, PLCB2, PLCL2, PLCXD2, PLCXD3, PLD5, PLEK, PLG, PLIN1, PLIN4, PLXNC1, PM20D1, PMEPA1, PNLIP, PNLIPRP1, POMK, PON1, PON3, POPDC2, POPDC3, POU3F3, POU4F1, PPBP, PPP1R14D, PPP1R3A, PPP2R2B, PPY, PRAC1, PRAC2, PRAM1, PRAME, PRAP1, PRB1, PRB2, PRB3, PRB4, PRF1, PRG2, PRG3, PRH2, PRKAG3, PRKCE, PRKCZ, PRKG1, PRLR, PRM1, PRM2, PROC, PROK1, PROK2, PROKR1, PROZ, PRR23A, PRR23B, PRR23C, PRR29, PRR35, PRRX2, PRSS1, PRSS2, PRSS3, PRSS33, PRSS57, PRTN3, PRX, PSAPL1, PSCA, PSD, PSG1, PSG11, PSG2, PSG3, PSG4, PSG5, PSG6, PSG7, PSG8, PSG9, PSKH2, PSTPIP1, PSTPIP2, PTAFR, PTCH2, PTCHD3, PTCRA, PTF1A, PTGDS, PTH1R, PTPN6, PTPRC, PVALB, PXDNL, PYHIN1, PYY, QPCT, R3HDM4, RAB3A, RAB3B, RAB6C, RAC2, RASA1, RASAL3, RASGRP4, RASSF2, RASSF5, RAX2, RBFOX1, RBFOX3, RBM24, RBP1, RBP4, RBP5, RBP7, RBPJL, RD3L, RDH13, RDH16, RDH8, REC114, REEP6, REG1A, REG1B, REG3A, REG3G, REG4, RELT, REM2, REN, RETN, RETNLB, RFLNA, RGCC, RGL4, RGS18, RGS19, RGS22, RGS4, RGS5, RHAG, RHBDL3, RHCE, RHCG, RHOBTB1, RHOBTB3, RHOG, RIDA, RLBP1, RLN3, RNASE2, RNASE3, RNF183, RNF212B, ROPN1L, ROS1, RPH3A, RPL10L, RPL3L, RPRM, RPRML, RSPH4A, RSPO4, RTKN2, RTL1, RTN1, RTP1, RTP3, RUNDC3A, RUNX3, RXFP4, RYR2, S100A1, S100A12, S100A2, S100A8, S100A9, S100Z, S1PR4, S1PR5, SAA1, SAA4, SACK1B, SALL3, SAMSN1, SARDH, SAXO2, SBK2, SBK3, SCD5, SCEL, SCGB1A1, SCGB1D2, SCGB1D4, SCGB2A2, SCGB3A1, SCGB3A2, SCIMP, SCN1A, SCN4A, SCN5A, SCRG1, SCTR, SCUBE3, SDC1, SDR16C5, SDS, SDSL, SEC14L2, SELENOV, SELL, SELPLG, SEMA3B, SEMA4A, SEMA7A, SEMG1, SERPINA1, SERPINA10, SERPINA11, SERPINA3, SERPINA4, SERPINA6, SERPINB10, SERPINB11, SERPINB2, SERPINB3, SERPINB4, SERPINB5, SERPINC1, SERPIND1, SERPINF2, SERPINI2, SERTM1, SFTA2, SFTPA1, SFTPA2, SFTPB, SFTPC, SFTPD, SGCZ, SGPP1, SH2D1B, SH2D2A, SH2D5, SH3TC2, SHC4, SHD, SHKBP1, SI, SIGLEC10, SIGLEC11, SIGLEC14, SIGLEC5, SIGLEC6, SIGLEC7, SIGLEC9, SIM1, SIM2, SIMC1, SIRPB1, SIRPB2, SIRPD, SIT1, SKP2, SLA, SLA2, SLC10A1, SLC10A2, SLC11A1, SLC12A1, SLC12A3, SLC13A1, SLC13A2, SLC13A3, SLC13A4, SLC13A5, SLC14A1, SLC15A2, SLC15A5, SLC17A1, SLC17A2, SLC17A3, SLC17A6, SLC22A1, SLC22A12, SLC22A13, SLC22A16, SLC22A2, SLC22A24, SLC22A31, SLC22A4, SLC22A6, SLC22A7, SLC22A8, SLC25A15, SLC25A18, SLC25A37, SLC25A39, SLC25A4, SLC25A47, SLC26A2, SLC26A3, SLC26A7, SLC26A8, SLC27A5, SLC28A1, SLC28A3, SLC2A1, SLC2A11, SLC2A2, SLC2A3, SLC30A8, SLC34A1, SLC34A2, SLC34A3, SLC35G3, SLC36A2, SLC38A3, SLC38A4, SLC38A9, SLC3A1, SLC43A2, SLC46A2, SLC47A2, SLC4A1, SLC4A11, SLC4A3, SLC4A9, SLC52A1, SLC5A1, SLC5A10, SLC5A12, SLC5A2, SLC5A5, SLC60A1, SLC60A2, SLC6A12, SLC6A13, SLC6A18, SLC6A19, SLC6A2, SLC6A4, SLC6A7, SLC7A10, SLC7A13, SLC7A4, SLC7A5, SLC7A9, SLC9A4, SLCO1B1, SLCO1B3, SLN, SMAP2, SMCO1, SMIM11, SMIM24, SMLR1, SMYD1, SNAI3, SNCAIP, SNTN, SNX20, SORD, SORL1, SOST, SOX1, SOX21, SP140, SP9, SPACA3, SPAG11B, SPAG6, SPATC1, SPATS1, SPEF1, SPHKAP, SPI1, SPIB, SPINK1, SPINK4, SPIRE2, SPMIP10, SPMIP6, SPOCK3, SPP1, SPP2, SPPL2C, SPRED3, SPRR1A, SPRR2B, SPRR2E, SPRR2F, SPSB4, SPTLC3, SPTSSB, SRGN, SRL, SST, SSTR3, ST6GAL2, ST6GALNAC1, ST8SIA5, STAC2, STAR, STC2, STMN2, STOML3, STRA6, STRA8, STXBP2, STXBP5L, SULF1, SULT1C3, SULT2A1, SULT4A1, SUN5, SUSD5, SVEP1, SYCN, SYCP1, SYK, SYN2, SYNGR3, SYNPO, SYNPO2L, SYNPR, SYTL3, TAAR6, TACC3, TACR2, TAGAP, TARM1, TAS2R40, TAT, TBATA, TBC1D10C, TBX10, TBX15, TBX21, TBX4, TBXA2R, TBXAS1, TCAP, TCERG1L, TCF23, TCF7, TCHH, TCL1A, TDO2, TDRD12, TDRD5, TDRD9, TECRL, TEKT1, TEKT2, TEKT4, TEKTL1, TENM2, TENM3, TENM4, TERT, TEX15, TF, TFAP2A, TFAP2B, TFAP2D, TFF1, TFF2, TFF3, TFPI, TFPI2, TFR2, TFRC, TGM5, THBS2, THEMIS2, THRSP, THSD7A, THSD7B, TIGD2, TIGD3, TIGIT, TIMP4, TINAG, TINCR, TLR10, TLR2, TLR3, TLR6, TLX2, TM4SF19, TM4SF20, TM4SF4, TM4SF5, TM6SF2, TMC8, TMCO2, TMCO5A, TMEM130, TMEM151A, TMEM154, TMEM174, TMEM178B, TMEM182, TMEM190, TMEM198, TMEM207, TMEM210, TMEM212, TMEM213, TMEM215, TMEM221, TMEM236, TMEM247, TMEM253, TMEM40, TMEM52, TMEM52B, TMEM71, TMEM72, TMIGD1, TMIGD2, TMPRSS13, TMPRSS4, TMPRSS6, TNFRSF10C, TNFRSF11B, TNFRSF1B, TNFRSF9, TNFSF13B, TNFSF14, TNN, TNNC1, TNNI1, TNNI3, TNNT2, TNR, TOR1AIP2, TP63, TPH1, TRABD2A, TRAF3IP3, TRDN, TREM1, TREML1, TREML2, TREML4, TRH, TRIM15, TRIM31, TRIM40, TRIM50, TRIM54, TRIM55, TRIM58, TRIM63, TRIML2, TRPC7, TRPV5, TRPV6, TSPAN16, TSPAN19, TSPAN8, TSPO2, TTC29, TTC36, TTLL10, TTN, TTPA, TTR, TUBA3D, TUBA3E, TUBA4B, TUBAL3, TUBB1, TUSC3, TXK, TXLNB, TYR, TYRO3, TYROBP, UBL4B, UBXN8, UCK2, UCMA, UGT1A1, UGT1A10, UGT1A4, UGT1A8, UGT1A9, UGT2B10, UGT2B17, UGT2B28, UGT2B4, UGT3A2, ULBP1, UMOD, UNC13A, UNC13C, UNC45B, UNCX, UPB1, UPK3B, UPP2, URAD, UROC1, USH1G, USP17L3, USP43, USP6, UTF1, VAV1, VAX1, VGLL2, VGLL3, VIL1, VIP, VIPR1, VNN1, VNN2, VSIG2, VSIR, VSTM1, VSTM2A, VSTM2L, VTCN1, VTN, VWA3A, VWA3B, VWA5B1, VWC2, WDR38, WDR72, WFDC10A, WFDC12, WFDC6, WFIKKN2, WIF1, WIPF3, WNT4, WNT7A, WT1, WWP2, XCL2, XIRP1, XIRP2, XKR3, XPO6, ZACN, ZAP70, ZBBX, ZBED2, ZBED6, ZBP1, ZDHHC18, ZDHHC19, ZFAT, ZG16, ZIM2, ZMYND10, ZNF385D, ZNF431, ZNF460, ZNF468, ZNF525, ZNF554, ZNF556, ZNF593, ZNF683, ZNF750, ZNF91, ZP4, ZPLD1
